Gene lists read by software from the paper's tables and supplementary files (Rummagene). Names were converted to human gene symbols, whatever the organism studied; row order is not kept.

Genes (9): TLR4 CASP3 LPL IL1B TNF IL6 BDNF VEGFA CDH1
Column: OMCL2022-5025237.nxml--Target
Caption: ALD, suggesting that GRg1 protected alcoholic liver damage through these targets (Figure 3(c) and **Table 2**  The potential targets and network degreesIL-6TLR4TNFCASP3IL-1βTGF-β1VEGFABDNFCDH1NF-кB1LPL

Paper: PMC9427247
